Gene lists read by software from the paper's tables and supplementary files (Rummagene). Names were converted to human gene symbols, whatever the organism studied; row order is not kept.

Genes (777): ABCB1, ABCC4, ACER3, ACTB, ADAMTS4, ADAMTSL3, ADGRV1, ADORA1, AFDN, AFG2A, AGAP1, AGO2, AGPAT4, AHCYL2, AK5, AKAP13, ALCAM, ALDOA, AMFR, ANAPC5, ANKAR, ANKFN1, ANKIB1, ANKRD18A, ANKRD28, ANKS1A, ANO4, ANP32A, ANTXR1, APC, APLP1, APOD, APPBP2, ARAP2, ARFGAP2, ARFIP1, ARHGAP21, ARHGAP22, ARHGAP35, ARHGEF1, ARID1A, ARL17B, ARL4C, ARL8A, ARPP19, ARPP21, ASIC2, ASTN2, ATL3, ATM, ATP1B1, ATP1B2, ATP2C2, ATP6AP1, ATP8A1, ATRNL1, B2M, B3GAT1, BAALC, BACE1, BACH2, BCAR3, BCL11B, BHLHE40, BMPR1A, BOD1L1, BPTF, BRD10, BRINP3, BSG, BTBD3, BTBD7, BTF3, C12orf76, C19orf53, C1orf21, C6orf62, C8orf34, C9orf85, CA10, CACHD1, CACNA2D1, CACNB2, CADM1, CADPS2, CALD1, CAMK2D, CAMK2G, CAMK2N1, CANX, CAPN7, CARMIL1, CASK, CAST, CCK, CCN2, CCNY, CDC14B, CDC16, CDC73, CDH10, CDH12, CDH13, CDH9, CDHR3, CDK5RAP3, CEP135, CEP164, CEP85L, CEP97, CFL1, CGGBP1, CHD1L, CHN1, CHN2, CHRM3, CHRM5, CHST1, CHST11, CIRBP, CKB, CLDN11, CLSTN2, CLU, CNTN4, CNTN5, CNTNAP2, CNTNAP3, CNTNAP3B, CNTNAP5, COL11A1, COL16A1, COL4A1, COL4A3, COL5A2, COL6A1, CPE, CPEB2, CRADD, CREB5, CREM, CRIM1, CRYAB, CSMD1, CSMD3, CSPG5, CSTB, CTNNA2, CTNNA3, CTNNB1, CTSB, CTTNBP2, CUTA, CUX1, CWF19L2, CXXC4, CXXC5, CYB5R4, CYSTM1, CYTH1, DAB1, DACH1, DAD1, DCC, DCLK2, DCUN1D1, DDX5, DENND11, DGCR2, DGKB, DGKD, DGKG, DIAPH2, DIP2A, DIP2B, DLC1, DLGAP1, DMAP1, DNAJB2, DNAJC6, DOCK10, DOCK4, DOCK7, DONSON, DPH6, DPP10, DPP6, DPYD, DRC11, DSCAM, DSCAML1, DTNA, EDF1, EEF1A1, EGR1, EHMT1, EIF1, EIF2S2, ELF2, ELL2, ELMO1, ELOVL5, ELP4, EML2, ENC1, ENDOD1, EPB41L2, EPC1, EPN2, EPS15, ERBB4, ESRRG, ETV1, ETV5, ETV6, EXOC3, FAM110B, FAM171A1, FAM171B, FAM229B, FARP2, FAU, FCHSD2, FGF1, FGF12, FGF14, FN1, FOS, FOSB, FOXP2, FRMD4A, FRYL, FSCN1, FSTL5, FTCDNL1, FTL, FUS, FUT9, GAB2, GABARAPL2, GABBR1, GABRB1, GALNTL6, GHR, GNAI2, GNAO1, GNAS, GPAA1, GPBP1, GPC5, GPC6, GPCPD1, GPM6A, GPM6B, GPR137B, GPR173, GPSM1, GRAMD1C, GRIA4, GRID2, GRIK1, GRIK2, GRIK4, GRIP1, GRM3, GRM7, GRM8, GRN, GSAP, H2AZ2, H3-3B, HBP1, HDAC9, HERPUD2, HIP1, HLA-A, HLA-C, HMGN3, HNRNPA2B1, HNRNPA3, HNRNPH1, HNRNPK, HNRNPM, HP1BP3, HPCAL1, HS3ST4, HS6ST3, HSP90AA1, HSPA1A, HSPA1B, HSPA8, HSPB1, HSPH1, HTR2C, IFI27L1, IGSF11, IL1RAPL2, IL4R, INF2, INPP4B, INVS, IQCJ-SCHIP1, IQCK, ITCH, ITGA8, ITM2B, ITM2C, ITPR2, IVNS1ABP, JUND, KANK1, KAZN, KCNAB1, KCNC2, KCND2, KCNIP4, KCNQ5, KCNT2, KCTD12, KCTD8, KDM6A, KHDRBS3, KIAA0930, KIAA1217, KIZ, KLF13, KLHDC1, KLHL24, KLHL32, KLHL5, KMT2C, LAMTOR4, LANCL1, LARP7, LDLRAD4, LEPR, LGALS1, LHFPL6, LIMA1, LINGO2, LIPA, LMF2, LMO3, LMTK1, LPIN1, LPP, LRCH3, LRMDA, LRP1B, LRRC1, LRRC4C, LRRK2, LRRTM4, LSAMP, LSM7, LUZP2, MAGED2, MAML3, MAMLD1, MANBA, MAP3K5, MAP4K4, MAPK8IP1, MARCHF1, MARCKS, MAT2A, MBNL1, MBNL2, MCC, MCM3AP, MDFIC, MDGA2, MED14, MEF2A, MEF2C, MEIS2, MGAT4C, MGAT5, MGLL, MKRN3, MMD2, MMP16, MVB12B, MXI1, MYO16, MYO1D, MYO6, NACA, NAV1, NAV2, NBPF12, NCAM2, NCOA2, NCOA6, NCOR2, NEBL, NECAB1, NELFE, NFATC3, NFIA, NFIB, NFIX, NFKB1, NICOL1, NIPAL3, NKAIN2, NKTR, NLGN1, NLGN2, NLGN4X, NLGN4Y, NOS1, NOSIP, NOVA1, NPAS3, NPTXR, NR4A2, NRG1, NRG3, NRGN, NRP1, NRXN1, NRXN3, NSMF, NTM, NUP160, NXPH2, NXPH3, OAZ2, OFD1, OGFRL1, OPCML, OPHN1, PAAF1, PABPN1, PAG1, PCDH11X, PCDH11Y, PCDH17, PCDH7, PCDH9, PCED1B, PCGF5, PCP4, PCSK5, PCTP, PDE1A, PDE1C, PDE4B, PDE8A, PDGFA, PDZD2, PDZRN3, PDZRN4, PEAK1, PEBP1, PELI2, PEX5L, PFDN6, PFKFB3, PFN1, PHACTR1, PHACTR3, PHACTR4, PHC2, PHIP, PICALM, PIEZO2, PIK3C2B, PITPNC1, PKP4, PLCB4, PLCL1, PLCXD3, PLEKHA7, PLP1, PLXDC2, PNPLA7, POGZ, POLK, POLR2F, POU6F2, PPARD, PPARGC1A, PPFIA1, PPM1D, PPP1R16B, PPP2R2B, PPP2R3C, PREX1, PRIM2, PRKCA, PRKD1, PRNP, PRP4K, PRPF3, PRPF38B, PRRC2A, PRUNE2, PSAP, PSD3, PSME4, PTAR1, PTBP2, PTCHD4, PTMA, PTPRD, PTPRG, PTPRJ, RAB10, RABAC1, RACK1, RALGAPA2, RALYL, RANBP17, RAPGEF1, RASGRF2, RBMS2, RBMX, REEP3, REV3L, RFX3, RFX4, RGN, RGS6, RGS9, RHPN1, RNF130, RNF213, RNF220, ROBO1, ROBO2, ROBO3, ROGDI, ROR1, RORA, RPL10, RPL11, RPL13, RPL18, RPL19, RPL23, RPL23A, RPL24, RPL27A, RPL31, RPL32, RPL35, RPL37, RPL37A, RPL38, RPL8, RPLP1, RPLP2, RPS12, RPS13, RPS15, RPS17, RPS18, RPS19, RPS20, RPS23, RPS24, RPS25, RPS27A, RPS28, RPS29, RPS4X, RPS4Y1, RPS5, RPS6, RPS8, RTTN, RUNX1, RYBP, RYR3, S100A6, SAMD4A, SCAF11, SCD5, SCG3, SCLT1, SDC3, SDCCAG8, SDK1, SEC11A, SEL1L, SEL1L3, SELENOW, SEMA3E, SEMA5A, SEPTIN7, SEPTIN8, SERF2, SERPINE2, SETX, SEZ6L, SF1, SGCZ, SGK1, SGMS1, SHROOM3, SIK3, SIPA1L3, SIRT1, SKA2, SLC10A7, SLC12A2, SLC17A7, SLC24A2, SLC24A3, SLC26A11, SLC30A10, SLC35F1, SLC38A2, SLC39A11, SLC48A1, SLC4A4, SLC7A1, SLC8A1, SLCO3A1, SLIT2, SLTM, SMURF1, SMURF2, SNCG, SNRNP70, SNRPD2, SNTG1, SNX29, SON, SORBS1, SORCS1, SORCS3, SORL1, SOX5, SPARCL1, SPART, SPATA22, SPOCK1, SPOCK2, SPOCK3, SREBF2, SRP14, SRSF2, ST3GAL5, ST6GAL1, ST6GALNAC3, STAG1, STARD3, STMN1, STMN4, STX8, SUCO, SULF1, SULF2, SUMF1, SYNDIG1, SYNE2, SYNJ2, SYNPR, SYT1, TAB2, TACC1, TAF3, TAFA2, TAOK3, TAPT1, TBC1D22A, TCEAL4, TCF12, TEAD1, TEF, TENM2, TENM3, TESK2, TF, TFRC, THSD7B, TIAM1, TIMP2, TLE1, TLE4, TMBIM6, TMEFF2, TMEM151A, TMEM163, TMEM59, TMSB10, TMSB4X, TNIK, TNK2, TNR, TNRC18, TOB1, TOX, TPPP, TRAK1, TRHDE, TRIM24, TRPM3, TRPS1, TSC22D2, TSHZ2, TSPAN3, TSPAN7, TTC27, TTYH3, TUBA1A, TUBA1B, TUBB2A, TUBB4A, TULP4, UBA1, UBALD2, UBAP1, UBB, UBC, UBE2H, UBE2Z, UBE4A, UBL3, UBXN2A, UNC13C, UNC5C, USP24, USP32, USP39, USP40, USP47, USP53, UST, UTY, VGF, VPS28, VPS54, VSTM2B, VWC2L, WAPL, WASHC3, WDR41, WLS, WSCD1, WWOX, WWP1, WWTR1, XKR4, XRRA1, XYLT1, YPEL2, YTHDC1, ZCCHC3, ZDHHC2, ZDHHC20, ZEB2, ZFAND5, ZHX3, ZKSCAN1, ZMAT3, ZMIZ1, ZNF160, ZNF208, ZNF266, ZNF277, ZNF345, ZNF365, ZNF385D, ZNF431, ZNF518A, ZNF565, ZNF644, ZNF708, ZNF75A, ZNF804A, ZNF804B, ZNRF3, ZSWIM6
Column: Table_3.XLSX-L5_6-Symbol

Genes (859): AAMDC, ABCA2, ABCB1, ABHD2, ABHD3, ACAP3, ACAT2, ACER3, ACIN1, ACOT11, ACSL3, ACTB, ACTG1, ACVR1C, ADAM10, ADAMTSL3, ADCY8, ADGRB1, ADGRV1, ADH5, ADORA1, ADRA1A, AFAP1, AFDN, AFG2A, AGAP1, AGPAT4, AK5, AKAP12, AKAP13, ALDOA, ANAPC16, ANAPC5, ANKAR, ANKIB1, ANKRD12, ANKRD18A, ANKRD23, ANKRD28, ANKS1A, ANO4, ANXA4, APBB2, APC, APLP1, APOD, APOE, ARAP2, ARHGAP12, ARHGAP21, ARHGAP22, ARHGAP29, ARHGAP35, ARHGEF4, ARIH2, ARL17B, ARL8A, ARPP19, ARPP21, ARSB, ARSJ, ASIC2, ASTN2, ATM, ATN1, ATP1B1, ATP6AP1, ATP8A1, ATRNL1, B2M, B4GALNT4, BAALC, BACH2, BAG3, BBS9, BCL11B, BMP2K, BOD1L1, BPTF, BRD10, BRINP3, BSG, BTBD3, BTBD7, C12orf76, C1GALT1, C1orf56, C5, C6orf62, C8orf34, CA10, CACNA2D1, CACNB2, CADM1, CADPS2, CALD1, CAMK2D, CAMK2G, CAMK2N1, CANX, CAPS2, CAPZB, CARF, CARHSP1, CAST, CBLN2, CBR1, CCDC122, CCDC7, CCK, CCND3, CCNL1, CD59, CD63, CD81, CDC14B, CDH10, CDH12, CDH13, CDH20, CDH4, CDH9, CDHR3, CELF2, CEMIP, CEP164, CEP350, CFL1, CGGBP1, CHN1, CHRM3, CHST1, CIRBP, CKB, CLASRP, CLCN5, CLIP2, CLSTN2, CLU, CNKSR3, CNOT2, CNR1, CNTN4, CNTN5, CNTNAP2, CNTNAP3, CNTNAP4, CNTNAP5, COBL, COL25A1, COL4A1, COL5A2, COL5A3, COL6A1, COMMD6, COPS9, CPE, CRADD, CREB5, CREM, CRIM1, CRYAB, CSGALNACT1, CSMD1, CSMD3, CSNK1A1, CTBP2, CTNNA1, CTNNA2, CTNNA3, CTNNB1, CTNNBIP1, CTTNBP2, CUTA, CUX1, CXXC5, DAB1, DACH1, DAD1, DCC, DDT, DDX18, DDX5, DENND5A, DGCR2, DGKG, DIAPH2, DIP2B, DLC1, DLG1, DLGAP1, DMAP1, DNAJA4, DNAJB1, DNAJB2, DNAJB6, DNAJC3, DNAJC6, DNM2, DOCK2, DOCK4, DOCK9, DOK5, DONSON, DPP10, DPP6, DPYD, DPYSL5, DRC11, DSCAM, DSCAML1, DTNA, EDA, EDIL3, EEF1A1, EGR1, EIF1, EIF3B, EIF3E, ELF2, ELL2, ELMO1, ELOB, ENAH, ENC1, ENDOD1, EPB41L2, EPC1, EPHA6, EPHB1, EPN2, ERBB4, ERI3, ESRRG, ETV5, ETV6, EVI5L, FAM171A1, FAM171B, FAT3, FAU, FBXL3, FCHSD2, FGF1, FGGY, FIGN, FKBP2, FLNA, FMNL2, FNBP1, FNTA, FOS, FOSB, FOXP2, FRMD4A, FRMD5, FSTL5, FTL, FUS, FUT9, GAB2, GABARAPL2, GABBR1, GABRB1, GALNT13, GALNT2, GALNTL6, GAN, GANC, GAREM1, GBE1, GNAI1, GNAI2, GNAO1, GNAS, GNG7, GPBP1L1, GPC5, GPC6, GPCPD1, GPM6A, GPM6B, GPR137B, GPS2, GRIA4, GRID1, GRID2, GRIK1, GRIK2, GRIK3, GRIK4, GRIN3A, GRIP1, GRM7, GRM8, H3-3B, HDAC9, HERPUD2, HIP1, HIPK2, HMGN3, HNRNPA3, HNRNPK, HPS4, HPSE2, HS3ST4, HS3ST5, HS6ST3, HSD17B12, HSP90AA1, HSPA1A, HSPA1B, HSPA5, HSPA8, HSPB1, HSPH1, IFI6, IFRD1, IGSF11, IL1RAPL1, IL1RAPL2, IL3RA, INF2, INPP4B, INTS6, INTU, INVS, IST1, ITCH, ITM2B, ITM2C, JARID2, JUNB, JUND, KANSL1L, KAZN, KCNAB1, KCNC2, KCND2, KCNIP1, KCNIP4, KCNQ1, KCNQ5, KCTD8, KCTD9, KDELR1, KDM6A, KHDRBS3, KIAA0930, KIAA1217, KIAA1958, KIDINS220, KIF27, KIRREL3, KIZ, KLF12, KLF7, KLHL1, KLHL24, KLHL32, KMT2C, LAMTOR4, LDLRAD3, LDLRAD4, LGALS1, LHFPL3, LHFPL6, LIFR, LINC02798, LIPA, LMF1, LMF2, LMO3, LPIN1, LRCH3, LRP1B, LRRC4C, LRRK2, LRRTM4, LSAMP, LSM14A, LTBP1, LUZP2, MAML3, MAN1A1, MANBA, MAP3K5, MAP4, MAP4K4, MAP7, MAP7D1, MAPK4, MAPK8IP1, MARCHF1, MARCKS, MARCKSL1, MBNL1, MBNL2, MBP, MCTP2, MDFIC, MDGA2, MED14, MEF2A, MEF2C, MEIS2, MFAP3L, MFHAS1, MGAT4C, MINK1, MIS18BP1, MMP16, MN1, MPPED2, MT3, MYL6, MYO10, MYO16, MYO1D, MYO1E, MYO6, MYO9B, MYOF, NAALADL2, NACA, NASP, NAV1, NCAM2, NCKAP5, NCOA3, NCOA6, NCOR2, NECAB1, NECTIN3, NELL1, NFIA, NFIB, NICOL1, NKAIN2, NKTR, NLGN1, NLGN4Y, NOVA1, NPAS3, NPC1, NPTXR, NR2C2, NR6A1, NRG1, NRG3, NRGN, NRP1, NRXN1, NRXN3, NSMF, NSRP1, NT5DC1, NTM, NTNG1, NTNG2, NXPE3, NXPH1, OAZ2, OOEP, OPCML, OPHN1, OSTF1, P2RX4, P2RX7, PAAF1, PABPN1, PACS2, PAM, PCDH11Y, PCDH15, PCDH17, PCDH7, PCDH9, PCP4, PCSK5, PCSK6, PDE1A, PDE1C, PDE4B, PDE8A, PDGFC, PDIA3, PDZD2, PDZRN4, PEBP1, PEX5L, PFDN5, PFKFB3, PHACTR1, PHACTR3, PHF21A, PHIP, PHLPP1, PHYHIPL, PICALM, PIEZO2, PIGN, PIGU, PIK3C2A, PIK3CD, PKD2, PKP4, PLA2G4A, PLA2G4C, PLCH1, PLD5, PLEKHA7, PLOD2, PLP1, PLPPR1, PLXDC2, PNPLA7, POLL, POLR2I, POU6F2, PPARD, PPDPF, PPFIA1, PPIA, PPM1D, PPP1R15A, PPP1R16B, PPP2R2B, PPP2R3C, PPP4R2, PREX1, PRKCA, PRKCQ, PRKD1, PRKD3, PRKG1, PRMT2, PRNP, PRPF38B, PRRC2A, PRUNE2, PSAP, PSD3, PSEN1, PSME4, PTBP2, PTGDS, PTMA, PTPRD, PTPRF, PTPRG, PTPRK, PTPRT, PWWP3A, PXDN, RAB11B, RAB40B, RAB8B, RABAC1, RAD51B, RALYL, RANBP17, RBFOX1, RBM10, RBMS2, REEP3, REV3L, RFX3, RFX4, RGS12, RGS6, RNF13, RNF144A, RNF213, RNF220, RO60, ROBO1, ROBO2, RORA, RORB, RPA1, RPL10, RPL11, RPL12, RPL13, RPL18, RPL19, RPL23, RPL23A, RPL24, RPL27, RPL27A, RPL28, RPL29, RPL31, RPL32, RPL35, RPL37, RPL37A, RPL38, RPL41, RPL8, RPLP1, RPLP2, RPS12, RPS15, RPS16, RPS17, RPS18, RPS19, RPS2, RPS20, RPS23, RPS24, RPS25, RPS27A, RPS28, RPS29, RPS3, RPS4X, RPS6, RPS6KA2, RPS6KA5, RPS8, RPS9, RPSA, RRAD, RTCB, RUNX1, RYR3, SAMHD1, SAT1, SBF1, SCAF11, SCARB1, SCARB2, SCD5, SCG2, SCN1A, SDCCAG8, SDK1, SEC11A, SELENOW, SEM1, SEMA3C, SEMA4D, SEMA6D, SEPTIN7, SERF2, SERINC5, SERPINH1, SEZ6L, SF1, SFMBT2, SFPQ, SFSWAP, SGCD, SGCZ, SGK1, SH3BGRL, SH3D19, SH3GLB2, SHISA6, SHOC1, SHROOM3, SIK3, SLC12A2, SLC17A7, SLC1A2, SLC1A3, SLC22A15, SLC22A23, SLC24A2, SLC35F1, SLC35H1, SLC38A11, SLC39A11, SLC44A2, SLC4A4, SLC4A7, SLC7A1, SLC8A1, SLC9A9, SLIT2, SMURF1, SNRNP70, SNTG1, SNX1, SNX29, SNX30, SNX6, SON, SORBS1, SORCS1, SORCS3, SORL1, SORT1, SOX5, SPAG9, SPARCL1, SPATA6, SPOCK1, SPOCK2, SPRED1, SPRY2, SREBF2, SRGAP2, SRGAP2B, SRI, SRP14, SRRM1, SRRM2, SRSF2, SS18, ST8SIA1, STARD9, STAT3, STAT5B, STIP1, STMN1, STMN4, STX8, STXBP3, SULF2, SUMF1, SWT1, SYNDIG1, SYNJ2, SYNPR, SYT1, SYT11, SYT17, SZT2, TACC1, TAF3, TAFA1, TAFA2, TALDO1, TBC1D22A, TBCB, TCEAL4, TCEAL9, TCF12, TDRD3, TECPR2, TEF, TENM2, TENM3, TESK2, TFRC, TGFB2, THOC2, THSD7A, THSD7B, TIAM1, TIMM23B, TIMP2, TIMP3, TJP1, TLE3, TMBIM6, TMED10, TMEFF2, TMEM135, TMEM151A, TMEM163, TMEM168, TMEM259, TMEM50B, TMEM59, TMSB10, TMSB4X, TMTC2, TNIK, TNK2, TNR, TNRC18, TOM1L2, TOX, TPPP, TPT1, TRA2A, TRAK1, TRHDE, TRIM2, TRMT1L, TRPM3, TSC2, TSHZ2, TSPAN7, TTC28, TTYH1, TTYH3, TUBA1A, TUBA1B, TUBB2A, TUBB4A, U2SURP, UBA1, UBAP1, UBB, UBC, UBE2G2, UBL3, UBL5, UBXN1, UBXN2A, UNC13C, UNC5C, UPF3A, USP32, USP53, USPL1, UST, UTY, UVRAG, VGF, VPS54, VSTM2B, WBP2, WDFY2, WDR11, WDR41, WWOX, WWP1, XKR4, XRCC4, XRRA1, XYLT1, YJU2B, YPEL2, YWHAE, ZEB1, ZEB2, ZFAND5, ZFPM2, ZHX3, ZKSCAN1, ZMAT3, ZMIZ1, ZNF197, ZNF208, ZNF266, ZNF277, ZNF280D, ZNF365, ZNF385D, ZNF428, ZNF462, ZNF532, ZNF565, ZNF611, ZNF69, ZNF717, ZNF804A, ZNF804B, ZNF98, ZSWIM6, ZSWIM8
Column: Table_3.XLSX-L5_6-CC-Ensemble_id

Genes (861): AAMDC, ABCA2, ABCB1, ABHD2, ABHD3, ACAP3, ACAT2, ACER3, ACIN1, ACOT11, ACSL3, ACTB, ACTG1, ACVR1C, ADAM10, ADAMTSL3, ADCY8, ADGRB1, ADGRV1, ADH5, ADORA1, ADRA1A, AFAP1, AFDN, AFG2A, AGAP1, AGPAT4, AK5, AKAP12, AKAP13, ALDOA, ANAPC16, ANAPC5, ANKAR, ANKIB1, ANKRD12, ANKRD18A, ANKRD23, ANKRD28, ANKS1A, ANO4, ANXA4, APBB2, APC, APLP1, APOD, APOE, ARAP2, ARHGAP12, ARHGAP21, ARHGAP22, ARHGAP29, ARHGAP35, ARHGEF4, ARIH2, ARL17B, ARL8A, ARPP19, ARPP21, ARSB, ARSJ, ASIC2, ASTN2, ATM, ATN1, ATP1B1, ATP6AP1, ATP8A1, ATRNL1, B2M, B4GALNT4, BAALC, BACH2, BAG3, BBS9, BCL11B, BHLHE40, BMP2K, BOD1L1, BPTF, BRD10, BRINP3, BSG, BTBD3, BTBD7, C12orf76, C1GALT1, C1orf56, C5, C6orf62, C8orf34, CA10, CACNA2D1, CACNB2, CADM1, CADPS2, CALD1, CAMK2D, CAMK2G, CAMK2N1, CANX, CAPS2, CAPZB, CARF, CARHSP1, CAST, CBLN2, CBR1, CCDC122, CCDC7, CCK, CCND3, CCNL1, CD59, CD63, CD81, CDC14B, CDH10, CDH12, CDH13, CDH20, CDH4, CDH9, CDHR3, CELF2, CEMIP, CEP164, CEP350, CFL1, CGGBP1, CHN1, CHN2, CHRM3, CHST1, CIRBP, CKB, CLASRP, CLCN5, CLIP2, CLSTN2, CLU, CNKSR3, CNOT2, CNR1, CNTN4, CNTN5, CNTNAP2, CNTNAP3, CNTNAP4, CNTNAP5, COBL, COL25A1, COL4A1, COL5A2, COL5A3, COL6A1, COMMD6, COPS9, CPE, CRADD, CREB5, CREM, CRIM1, CRYAB, CSGALNACT1, CSMD1, CSMD3, CSNK1A1, CTBP2, CTNNA1, CTNNA2, CTNNA3, CTNNB1, CTNNBIP1, CTTNBP2, CUTA, CUX1, CXXC5, DAB1, DACH1, DAD1, DCC, DDT, DDX18, DDX5, DENND5A, DGCR2, DGKG, DIAPH2, DIP2B, DLC1, DLG1, DLGAP1, DMAP1, DNAJA4, DNAJB1, DNAJB2, DNAJB6, DNAJC3, DNAJC6, DNM2, DOCK2, DOCK4, DOCK9, DOK5, DONSON, DPP10, DPP6, DPYD, DPYSL5, DRC11, DSCAM, DSCAML1, DTNA, EDA, EDIL3, EEF1A1, EGR1, EIF1, EIF3B, EIF3E, ELF2, ELL2, ELMO1, ELOB, ENAH, ENC1, ENDOD1, EPB41L2, EPC1, EPHA6, EPHB1, EPN2, ERBB4, ERI3, ESRRG, ETV5, ETV6, EVI5L, FAM171A1, FAM171B, FAT3, FAU, FBXL3, FCHSD2, FGF1, FGGY, FIGN, FKBP2, FLNA, FMNL2, FNBP1, FNTA, FOS, FOSB, FOXP2, FRMD4A, FRMD5, FSTL5, FTL, FUS, FUT9, GAB2, GABARAPL2, GABBR1, GABRB1, GALNT13, GALNT2, GALNTL6, GAN, GANC, GAREM1, GBE1, GNAI1, GNAI2, GNAO1, GNAS, GNG7, GPBP1L1, GPC5, GPC6, GPCPD1, GPM6A, GPM6B, GPR137B, GPR75-ASB3, GPS2, GRIA4, GRID1, GRID2, GRIK1, GRIK2, GRIK3, GRIK4, GRIN3A, GRIP1, GRM7, GRM8, H3-3B, HDAC9, HERPUD2, HIP1, HIPK2, HMGN3, HNRNPA3, HNRNPK, HPS4, HPSE2, HS3ST4, HS3ST5, HS6ST3, HSD17B12, HSP90AA1, HSPA1A, HSPA1B, HSPA5, HSPA8, HSPB1, HSPH1, IFI6, IFRD1, IGSF11, IL1RAPL1, IL1RAPL2, IL3RA, INF2, INPP4B, INTS6, INTU, INVS, IQCJ-SCHIP1, IST1, ITCH, ITM2B, ITM2C, JARID2, JUNB, JUND, KANSL1L, KAZN, KCNAB1, KCNC2, KCND2, KCNIP1, KCNIP4, KCNQ1, KCNQ5, KCTD8, KCTD9, KDELR1, KDM6A, KHDRBS3, KIAA0930, KIAA1217, KIAA1958, KIDINS220, KIF27, KIRREL3, KIZ, KLF12, KLF7, KLHL1, KLHL24, KLHL32, KMT2C, LAMTOR4, LDLRAD3, LDLRAD4, LGALS1, LHFPL3, LHFPL6, LIFR, LIPA, LMF1, LMF2, LMO3, LPIN1, LRCH3, LRP1B, LRRC4C, LRRK2, LRRTM4, LSAMP, LSM14A, LTBP1, LUZP2, MAML3, MAN1A1, MANBA, MAP3K5, MAP4, MAP4K4, MAP7, MAP7D1, MAPK4, MAPK8IP1, MARCHF1, MARCKS, MARCKSL1, MBNL1, MBNL2, MBP, MCTP2, MDFIC, MDGA2, MED14, MEF2A, MEF2C, MEIS2, MFAP3L, MFHAS1, MGAT4C, MINK1, MIS18BP1, MMP16, MN1, MPPED2, MT3, MYL6, MYO10, MYO16, MYO1D, MYO1E, MYO6, MYO9B, MYOF, NAALADL2, NACA, NASP, NAV1, NCAM2, NCKAP5, NCOA3, NCOA6, NCOR2, NECAB1, NECTIN3, NELL1, NFIA, NFIB, NICOL1, NKAIN2, NKTR, NLGN1, NLGN4Y, NOVA1, NPAS3, NPC1, NPEPL1, NPTXR, NR2C2, NR6A1, NRG1, NRG3, NRGN, NRP1, NRXN1, NRXN3, NSMF, NSRP1, NT5DC1, NTM, NTNG1, NTNG2, NXPE3, NXPH1, OAZ2, OOEP, OPCML, OPHN1, OSTF1, P2RX4, P2RX7, PAAF1, PABPN1, PACS2, PALM2AKAP2, PAM, PCDH11Y, PCDH15, PCDH17, PCDH7, PCDH9, PCP4, PCSK5, PCSK6, PDE1A, PDE1C, PDE4B, PDE8A, PDGFC, PDIA3, PDZD2, PDZRN4, PEBP1, PEX5L, PFDN5, PFKFB3, PHACTR1, PHACTR3, PHF21A, PHIP, PHLPP1, PHYHIPL, PICALM, PIEZO2, PIGN, PIGU, PIK3C2A, PIK3CD, PKD2, PKP4, PLA2G4A, PLA2G4C, PLCH1, PLD5, PLEKHA7, PLOD2, PLP1, PLXDC2, PNPLA7, POLL, POLR2I, POU6F2, PPARD, PPDPF, PPFIA1, PPIA, PPM1D, PPP1R15A, PPP1R16B, PPP2R2B, PPP2R3C, PPP4R2, PREX1, PRKCA, PRKCQ, PRKD1, PRKD3, PRKG1, PRMT2, PRNP, PRPF38B, PRRC2A, PRUNE2, PSAP, PSD3, PSEN1, PSME4, PTBP2, PTGDS, PTMA, PTPRD, PTPRF, PTPRG, PTPRK, PTPRT, PXDN, RAB11B, RAB40B, RAB8B, RABAC1, RAD51B, RALYL, RANBP17, RBFOX1, RBM10, RBMS2, REEP3, REV3L, RFX3, RFX4, RGS12, RGS6, RNF13, RNF144A, RNF213, RNF220, RO60, ROBO1, ROBO2, RORA, RORB, RPA1, RPL10, RPL11, RPL12, RPL13, RPL18, RPL19, RPL23, RPL23A, RPL24, RPL27, RPL27A, RPL28, RPL29, RPL31, RPL32, RPL35, RPL37, RPL37A, RPL38, RPL41, RPL8, RPLP1, RPLP2, RPS12, RPS15, RPS16, RPS17, RPS18, RPS19, RPS2, RPS20, RPS23, RPS24, RPS25, RPS27A, RPS28, RPS29, RPS3, RPS4X, RPS6, RPS6KA2, RPS6KA5, RPS8, RPS9, RPSA, RRAD, RTCB, RUNX1, RYR3, SAMHD1, SAT1, SBF1, SCAF11, SCARB1, SCARB2, SCD5, SCG2, SCN1A, SDCCAG8, SDK1, SEC11A, SELENOW, SEMA3C, SEMA4D, SEMA6D, SEPTIN7, SERF2, SERINC5, SERPINH1, SEZ6L, SF1, SFMBT2, SFPQ, SFSWAP, SGCD, SGCZ, SGK1, SH3BGRL, SH3D19, SH3GLB2, SHISA6, SHOC1, SHROOM3, SIK3, SLC12A2, SLC17A7, SLC1A2, SLC1A3, SLC22A15, SLC22A23, SLC24A2, SLC35F1, SLC35H1, SLC38A11, SLC39A11, SLC44A2, SLC4A4, SLC4A7, SLC7A1, SLC8A1, SLC9A9, SLIT2, SMURF1, SNRNP70, SNTG1, SNX1, SNX29, SNX30, SNX6, SON, SORBS1, SORCS1, SORCS3, SORL1, SORT1, SOX5, SPAG9, SPARCL1, SPATA6, SPOCK1, SPOCK2, SPRED1, SPRY2, SREBF2, SRGAP2, SRGAP2B, SRI, SRP14, SRRM1, SRRM2, SRSF2, SS18, ST8SIA1, STARD9, STAT3, STAT5B, STIP1, STMN1, STMN4, STX8, STXBP3, SULF2, SUMF1, SWT1, SYNDIG1, SYNJ2, SYNPR, SYT1, SYT11, SYT17, SZT2, TACC1, TAF3, TAFA1, TAFA2, TALDO1, TBC1D22A, TBCB, TCEAL4, TCEAL9, TCF12, TDRD3, TECPR2, TEF, TENM2, TENM3, TESK2, TFRC, TGFB2, THOC2, THSD7A, THSD7B, TIAM1, TIMM23B, TIMP2, TIMP3, TJP1, TLE3, TMBIM6, TMED10, TMEFF2, TMEM135, TMEM151A, TMEM163, TMEM168, TMEM259, TMEM50B, TMEM59, TMSB10, TMSB4X, TMTC2, TNIK, TNK2, TNR, TNRC18, TOM1L2, TOX, TPPP, TPT1, TRA2A, TRAK1, TRHDE, TRIM2, TRMT1L, TRPM3, TSC2, TSHZ2, TSPAN7, TTC28, TTYH1, TTYH3, TUBA1A, TUBA1B, TUBB2A, TUBB4A, U2SURP, UBA1, UBAP1, UBB, UBC, UBE2G2, UBL3, UBL5, UBXN1, UBXN2A, UNC13C, UNC5C, UPF3A, USP32, USP53, USPL1, UST, UTY, UVRAG, VGF, VPS54, VSTM2B, WBP2, WDFY2, WDR11, WDR41, WWOX, WWP1, XKR4, XRCC4, XRRA1, XYLT1, YJU2B, YPEL2, YWHAE, ZEB1, ZEB2, ZFAND5, ZFPM2, ZHX3, ZKSCAN1, ZMAT3, ZMIZ1, ZNF197, ZNF208, ZNF266, ZNF277, ZNF280D, ZNF365, ZNF385D, ZNF428, ZNF462, ZNF532, ZNF565, ZNF611, ZNF69, ZNF717, ZNF804A, ZNF804B, ZNF98, ZSWIM6, ZSWIM8
Column: Table_3.XLSX-L5_6-CC-Symbol

Genes (179): A2M, ABCC4, ACTB, ADAM28, ADNP, ALCAM, ALOX5, ANKRD44, ANKS1A, ANXA4, APOE, ARHGAP15, ARL17B, ARPP19, ASCC2, ATM, B3GNT5, BIN1, BMP2K, BPTF, C1QA, C1QB, C1QC, C3, CAMKMT, CCK, CCND3, CD14, CD83, CDK19, CDYL, CELF2, CH25H, CHN1, CHST11, CIRBP, CKB, CPVL, CSF2RA, CSGALNACT1, CTNNBIP1, CTSB, CTTNBP2, CX3CR1, CYFIP1, DIP2B, DISC1, DNM2, DOCK4, DSCAM, EIF1, EPB41L2, ETV6, FAM177B, FCHSD2, FGD4, FKBP5, FOXP2, FRMD4A, FYB1, GLCCI1, GLDN, GNG7, GPR183, GRID2, H2AC6, H3-3B, HDAC9, HLA-DRA, HS3ST4, HSD17B12, HSP90AA1, HSPA1A, HSPA1B, HTRA1, ID2, IER3, INPP5D, ITM2B, KANSL1L, KCNIP1, KCNMB1, KHDRBS3, L3MBTL4, LDLRAD4, LHFPL2, LPAR6, LPP, LSAMP, LST1, MAML2, MAP3K5, MAP4, MARCHF1, MARCHF3, MBNL1, MEF2A, MERTK, MIS18BP1, MNDA, MSN, MSR1, NAALADL2, NAV2, NCOA2, NCOR2, NFIC, NINJ1, NPL, NRGN, NRXN3, NSMCE2, OLR1, P4HA1, PCBP2, PCDH9, PDE3B, PEBP1, PIK3R5, PLEKHO1, PPIA, PRDM11, PRKCA, PTBP2, PTMA, PTPRC, PTPRD, RAB10, RAD51B, RASGEF1C, RGS10, RPLP2, RPS15, RPS16, RPS19, RUNX1, RUNX2, S100Z, SAT1, SCAF11, SCIN, SFMBT2, SH3D19, SH3TC1, SHTN1, SLC1A3, SLC22A23, SLC8A1, SPP1, SREBF2, SRGAP2B, SRGAP2C, SST, ST6GALNAC3, STMN1, SUMF1, SYK, SYNDIG1, SYT1, TBC1D12, TBC1D4, TCF12, TMEM163, TMEM165, TMSB10, TMSB4X, TRPC4AP, TUBA1A, TUBA1B, TUBB2A, TYROBP, UBB, UNC5C, USP32, USP53, UVRAG, ZEB2, ZFHX3, ZSWIM6
Column: Table_3.XLSX-Microglia-Ensemble_id

Genes (180): A2M, ABCC4, ACTB, ADAM28, ADNP, ALCAM, ALOX5, ANKRD44, ANKS1A, ANXA4, APOE, ARHGAP15, ARL17B, ARPP19, ASCC2, ATM, B3GNT5, BIN1, BMP2K, BPTF, C1QA, C1QB, C1QC, C3, CAMKMT, CCK, CCND3, CD14, CD83, CDK19, CDYL, CELF2, CH25H, CHN1, CHN2, CHST11, CIRBP, CKB, CPVL, CSF2RA, CSGALNACT1, CTNNBIP1, CTSB, CTTNBP2, CX3CR1, CYFIP1, DIP2B, DISC1, DNM2, DOCK4, DSCAM, EIF1, EPB41L2, ETV6, FAM177B, FCHSD2, FGD4, FKBP5, FOXP2, FRMD4A, FYB1, GLCCI1, GLDN, GNG7, GPR183, GRID2, H2AC6, H3-3B, HDAC9, HLA-DRA, HS3ST4, HSD17B12, HSP90AA1, HSPA1A, HSPA1B, HTRA1, ID2, IER3, INPP5D, ITM2B, KANSL1L, KCNIP1, KCNMB1, KHDRBS3, L3MBTL4, LDLRAD4, LHFPL2, LPAR6, LPP, LSAMP, LST1, MAML2, MAP3K5, MAP4, MARCHF1, MARCHF3, MBNL1, MEF2A, MERTK, MIS18BP1, MNDA, MSN, MSR1, NAALADL2, NAV2, NCOA2, NCOR2, NFIC, NINJ1, NPL, NRGN, NRXN3, NSMCE2, OLR1, P4HA1, PCBP2, PCDH9, PDE3B, PEBP1, PIK3R5, PLEKHO1, PPIA, PRDM11, PRKCA, PTBP2, PTMA, PTPRC, PTPRD, RAB10, RAD51B, RASGEF1C, RGS10, RPLP2, RPS15, RPS16, RPS19, RUNX1, RUNX2, S100Z, SAT1, SCAF11, SCIN, SFMBT2, SH3D19, SH3TC1, SHTN1, SLC1A3, SLC22A23, SLC8A1, SPP1, SREBF2, SRGAP2B, SRGAP2C, SST, ST6GALNAC3, STMN1, SUMF1, SYK, SYNDIG1, SYT1, TBC1D12, TBC1D4, TCF12, TMEM163, TMEM165, TMSB10, TMSB4X, TRPC4AP, TUBA1A, TUBA1B, TUBB2A, TYROBP, UBB, UNC5C, USP32, USP53, UVRAG, ZEB2, ZFHX3, ZSWIM6
Column: Table_3.XLSX-Microglia-Symbol

Genes (788): ABCB1, ABCF1, ABHD2, ABHD6, ACAP3, ACSL3, ACTB, ACTG1, ACVR1C, ADAM10, ADARB2, ADGRV1, ADH5, ADIPOR2, AFDN, AGAP1, AGTPBP1, AK5, AKAP13, AKT2, ALCAM, ALDOA, AMZ1, ANKIB1, ANKRD12, ANKRD44, ANO4, ANP32A, APBB2, APC, APLP1, APPL2, ARAP2, ARHGAP17, ARHGAP21, ARHGAP22, ARHGAP29, ARHGAP5, ARL17B, ARL4C, ARL8A, ARPP19, ARPP21, ASIC2, ASTN2, ATAD2B, ATG4C, ATM, ATN1, ATOX1, ATP1B1, ATP1B2, ATP6AP1, ATP8A1, ATP8B4, ATRNL1, B2M, B3GAT1, B4GALNT4, BAALC, BAZ2B, BBS9, BBX, BCAN, BICC1, BIN1, BMP2K, BMPR1A, BOD1L1, BPTF, BRD10, BRD2, BRD9, BRINP3, BSG, BTBD7, C12orf57, C12orf76, C19orf53, C1GALT1, C6orf62, C8orf34, CA10, CACNA2D1, CACNB2, CADM1, CADPS2, CALD1, CALN1, CAMK2G, CAMK2N1, CANX, CAPZB, CARMIL1, CASK, CAST, CBLN2, CCK, CCN2, CCNY, CDH10, CDH12, CDH13, CDH4, CDH9, CDK19, CELF2, CEMIP, CEP128, CEP164, CEP350, CEP85L, CEP97, CFL1, CHKA, CHN1, CHRM3, CHST11, CIRBP, CKB, CLIP2, CLU, CMTM6, CMYA5, CNOT2, CNR1, CNTN4, CNTN5, CNTNAP2, CNTNAP3B, CNTNAP5, COL11A1, COL25A1, CPD, CPE, CPEB2, CPSF7, CREM, CRIM1, CSGALNACT1, CSMD1, CSMD3, CTNNA1, CTNNA2, CTNNA3, CUX1, CWF19L2, CXXC1, CXXC4, CXXC5, CYFIP1, CYP7B1, DAB1, DCC, DDX3X, DDX5, DENND5A, DGCR6, DGKB, DGKG, DIAPH2, DIP2B, DISP3, DLC1, DLG1, DLGAP1, DMAP1, DNAJB1, DNAJB2, DNAJC6, DNER, DNM3, DOCK4, DOCK9, DOK5, DOT1L, DPP10, DPP6, DPYD, DSCAM, DSCAML1, DSE, DSEL, DTNA, DYNC1LI2, EDF1, EDIL3, EEA1, EEF2, EGR1, EIF1, ELL2, ELMO1, ELOVL5, ELOVL7, ELP3, EML4, ENAH, ENC1, ENO1, ENOX2, EPB41L2, EPHA6, EPS15, ERBB4, ETV5, FAAH, FAM13C, FAM171B, FAT3, FAU, FBXW5, FGF12, FGF14, FGGY, FLT1, FMNL2, FOS, FOXN2, FOXO3, FOXP2, FRMD4A, FRMD5, FSTL5, FTL, FUS, FUT8, FUT9, FYN, GAB1, GAB2, GABARAPL2, GABBR1, GABRA2, GABRB1, GABRG1, GAK, GALNT13, GALNTL6, GANAB, GAREM1, GARRE1, GATD1, GHR, GNA12, GNAI1, GNAO1, GNAS, GNG7, GPC5, GPC6, GPCPD1, GPM6A, GPM6B, GPS2, GREB1L, GRIA4, GRID1, GRID2, GRIK1, GRIK2, GRIK3, GRIK4, GRIN3A, GRM3, GRM7, H3-3B, HDAC9, HIP1, HMGN2, HMGN3, HNRNPA2B1, HNRNPA3, HNRNPH3, HNRNPK, HNRNPL, HNRNPM, HNRNPU, HP1BP3, HPCAL1, HPSE2, HS3ST4, HS6ST3, HSD17B12, HSP90AA1, HSP90B1, HSPA1A, HSPA1B, HSPA8, HSPB1, HSPH1, ID2, IFNAR2, IFT88, IGF2R, IGFBP5, IGSF11, IL1RAPL1, IL1RAPL2, INPP1, INSYN2B, INTS6, INTU, INVS, IQCK, IRF2BPL, IRS2, ITM2B, ITM2C, ITPKC, ITPR2, IWS1, JAM3, JARID2, JUNB, JUND, KANSL1L, KAZN, KCNAB1, KCNC2, KCND2, KCNIP4, KCNQ5, KCTD20, KCTD8, KDM6A, KHDRBS3, KIAA1217, KIF13A, KIF26B, KIF5B, KIRREL3, KLHL1, KLHL20, KLHL24, KLHL4, KMT2C, LAMP2, LAMP5, LAMTOR5, LANCL1, LCORL, LDLRAD4, LGALS1, LGI1, LGI4, LHFPL6, LIMS1, LIMS2, LINC02798, LINGO2, LIPA, LMO3, LPGAT1, LPP, LRP1B, LRRC4C, LRRK2, LRRTM4, LSAMP, LSM14A, LSM7, LUZP2, MAN1A1, MAN2A1, MAP3K5, MAP4, MAP4K4, MAP4K5, MAP7, MAPK4, MAPK8IP1, MARCHF1, MBNL1, MBNL2, MCM3AP, MDGA2, MDM4, MEF2A, MEF2C, MEGF11, MEIS2, MFAP3L, MGAT4C, MGAT5, MINK1, MKNK1, MLEC, MMP16, MOB3B, MSI2, MSN, MT3, MTMR3, MYO16, MYO18A, MYO1D, MYO6, MYO9B, NACA, NAPEPLD, NAV1, NAV2, NCAM2, NCOA7, NCOR2, NEBL, NECAB1, NECTIN3, NELL1, NEO1, NFIA, NFIB, NFIX, NFKB1, NKAIN2, NKTR, NLGN1, NLGN4X, NLGN4Y, NOVA1, NPAS3, NPTXR, NR3C2, NRF1, NRG1, NRG3, NRGN, NRP1, NRXN1, NRXN3, NSMCE2, NSMF, NTM, NTNG1, NTNG2, NUP214, OGFRL1, OOEP, OPCML, OPHN1, OS9, P2RX4, PABPN1, PAM, PAN3, PBRM1, PCBP2, PCDH11Y, PCDH15, PCDH17, PCDH7, PCGF5, PDE1A, PDE1C, PDE3B, PDE4B, PDE7B, PDGFD, PDIA3, PDZD2, PDZRN4, PEAK1, PEBP1, PEX5L, PFDN5, PHACTR1, PHACTR3, PHC2, PHF6, PHIP, PHLPP1, PHYHIPL, PIGN, PIGU, PIM3, PIP4K2A, PITPNC1, PKP4, PLA2G4C, PLCB4, PLCH1, PLCL1, PLP1, PLXDC2, PNPLA7, POGZ, POLR2L, POU6F2, PPARGC1A, PPDPF, PPIA, PPP2R2A, PPP2R2B, PPP2R5A, PPP4R3B, PPP6R3, PREX1, PRKCA, PRKCSH, PRKD1, PRKG1, PRNP, PRP4K, PRUNE2, PSAP, PSD3, PTBP1, PTBP2, PTCHD4, PTGDS, PTGES3, PTMA, PTPN13, PTPRE, PTPRG, PTPRK, PTPRM, PTPRT, QKI, RAD51B, RALGAPA2, RALY, RALYL, RANBP17, RAPGEF1, RASGRF2, RBBP6, RBFOX1, RBMS3, RBMX, RBPJ, RCAN1, REPS1, RERGL, RFX3, RGS12, RGS6, RHPN1, RIN2, RNF130, RNF144A, RNF170, ROBO1, ROBO2, RORA, RORB, RPL10, RPL11, RPL12, RPL13, RPL13A, RPL19, RPL23, RPL23A, RPL24, RPL27A, RPL28, RPL29, RPL31, RPL32, RPL35, RPL36, RPL37, RPL37A, RPL38, RPL8, RPLP1, RPLP2, RPS11, RPS15, RPS16, RPS17, RPS18, RPS19, RPS20, RPS24, RPS25, RPS27A, RPS3, RPS4X, RPS6, RPS6KA2, RPS6KB2, RPS8, RPS9, RPSA, RRAD, RYBP, RYR3, SAMD4A, SCAF11, SCD5, SCGB2B2, SCLT1, SCN1A, SCNN1D, SDC3, SDCBP, SDCCAG8, SDK1, SEC61A1, SEL1L, SELENOW, SEMA3C, SEMA6D, SEPTIN7, SERPINE2, SETX, SEZ6L, SF3B1, SFPQ, SGCD, SGCZ, SGK1, SGMS1, SH3BGRL, SH3D19, SH3GL3, SHC2, SHISA6, SHTN1, SIPA1L3, SLAIN1, SLC17A7, SLC1A2, SLC1A3, SLC20A2, SLC22A15, SLC24A2, SLC27A1, SLC35F1, SLC38A9, SLC39A11, SLC44A1, SLC4A4, SLC4A7, SLC7A5, SLC8A1, SLIT2, SMAD2, SMC1A, SMURF1, SNRNP70, SNTG1, SON, SORBS1, SORCS3, SORL1, SOX5, SPARC, SPARCL1, SPEN, SPOCK1, SPOCK2, SPOCK3, SPRED1, SQSTM1, SREBF2, SRGAP1, SRGAP2, SRP14, SRRM1, SRRM2, SRSF2, ST13, ST18, ST6GAL1, STAG1, STAMBP, STARD13, STARD3, STAT3, STMN1, STMN4, STRN, STXBP4, STXBP6, SUMF1, SUN2, SV2C, SYNDIG1, SYNJ2, SYNPR, SYT1, SYT11, SZT2, TAFA1, TAFA2, TANK, TAOK3, TBC1D22A, TBC1D4, TCEAL4, TDRD3, TENM1, TENM2, TENM3, TESK2, THOC2, TIAM1, TIMM23B, TM7SF2, TMBIM6, TMED10, TMEM132A, TMEM132C, TMEM151A, TMEM163, TMEM259, TMSB10, TMSB4X, TMTC2, TNIK, TNK2, TNR, TNRC18, TOB2, TOX, TPM2, TPPP, TPT1, TRIM2, TRIM24, TRPS1, TSC2, TSC22D2, TSHZ2, TSPAN7, TTC28, TTLL7, TTYH3, TUBA1A, TUBA1B, TUBB2A, TUBB4A, TUT7, UBC, UBL3, UBL5, UNC13C, UNC5C, UNC5D, UPF2, UPF3B, USP40, USP47, UTY, VGF, VSTM2B, WASHC1, WDFY2, WDR41, WSCD1, WWP1, XKR4, XYLT1, YPEL2, YTHDC1, YWHAE, YWHAQ, ZBTB17, ZEB1, ZEB2, ZFAND5, ZFP36L1, ZFPM2, ZFYVE19, ZHX3, ZMAT3, ZMIZ1, ZNF208, ZNF277, ZNF280D, ZNF316, ZNF326, ZNF33A, ZNF365, ZNF428, ZNF521, ZNF577, ZNF804A, ZNF804B, ZNF83, ZNRF2, ZSWIM6, ZSWIM8, ZZZ3
Column: Table_3.XLSX-Neu-mat-Ensemble_id

Paper: PMC7844401 (part 6 of 7)
